Paper: PMC11656816
Gene lists read by software from the paper's tables and supplementary files (Rummagene). Names were converted to human gene symbols, whatever the organism studied; row order is not kept.

Column: 13287_2024_4074_MOESM1_ESM.docx-0-Gene
Genes (11): ATP2A2 CACNA1C CACNB2 CAMK2D CASQ2 KCNH2 KCNJ2 PLN RYR2 SCN5A SLC8A1

Column: 13287_2024_4074_MOESM1_ESM.docx-1-Panel_of_50_genes_involved_in_inherited_arrhythmias_CAR03v21_1
Genes (10): ABCC9 AKAP9 ANK2 CACNA1C CACNA2D1 CACNB2 CALM1 CALM2 CALM3 CASQ2

Column: 13287_2024_4074_MOESM1_ESM.docx-1-Panel_of_50_genes_involved_in_inherited_arrhythmias_CAR03v21_1_1
Genes (9): CAV3 DES DPP6 DSC2 DSG2 DSP GPD1L HCN4 JUP

Column: 13287_2024_4074_MOESM1_ESM.docx-1-Panel_of_50_genes_involved_in_inherited_arrhythmias_CAR03v21_1_2
Genes (10): KCNA5 KCNE1 KCNE2 KCNE3 KCNH2 KCNJ2 KCNJ5 KCNJ8 KCNQ1 LAMP2

Column: 13287_2024_4074_MOESM1_ESM.docx-1-Panel_of_50_genes_involved_in_inherited_arrhythmias_CAR03v21_1_3
Genes (10): LMNA MYL4 NKX2-5 NPPA PKP2 PLN PRKAG2 RYR2 SCN1B SCN2B

Column: 13287_2024_4074_MOESM1_ESM.docx-1-Panel_of_50_genes_involved_in_inherited_arrhythmias_CAR03v21_1_4
Genes (10): SCN3B SCN4B SCN5A SNTA1 TBX5 TECRL TMEM43 TRDN TRPM4 TTN
